Gene lists read by software from the paper's tables and supplementary files (Rummagene). Names were converted to human gene symbols, whatever the organism studied; row order is not kept.

Genes (309): ACO1, ADGRA3, ADPRM, AHNAK, AHR, AIG1, AKR1C2, ALDH1B1, ANAPC4, ANKH, ANKHD1, ANKRD44, ANO10, ANXA4, APOBEC3H, ARHGAP26, ARHGEF5, ARRDC3, ARSL, ASAH1, ASPH, ATP5ME, ATP6V1B2, ATRNL1, AVPR1A, B3GALNT1, B3GNT5, B4GALT5, BCAT1, BEX1, BMPR1B, C1QBP, CA8, CALCRL, CALN1, CARD11, CARMIL1, CAVIN1, CCDC141, CCR8, CCR9, CD38, CD55, CD69, CDH4, CDKL5, CDO1, CHMP5, CHN1, CHRM3, CHRNB1, CIT, CLEC11A, CLGN, CNN2, CNN3, CNOT7, CNR2, COCH, COX10, COX7B, CPQ, CR2, CREB3L2, CREB3L3, CTNNA1, CTNS, CXXC5, CYB5D1, CYCS, DAB2, DCAF12, DCAF16, DDIT3, DERL2, DMBT1, DNAH14, DNAJA1, DNAJB9, DNAJC12, DPY19L1, DPY19L2, DSG2, DUSP6, EFEMP1, EIF4E3, ELAC2, ELAPOR2, EMC6, EMP1, EPB41L5, ERI1, FAM78A, FANCG, FBXL5, FBXO25, FKBP14, FNBP1L, FSTL1, FXN, GAB1, GABARAP, GALNT1, GALNT3, GAS2, GATM, GCA, GNG4, GOLGA8R, GPC3, GPHN, GRPEL1, H1-1, H1-6, H3-3B, HARS1, HAUS3, HDGFL3, HOOK1, HSPA1A, HSPA2, HSPA5, HSPH1, IFITM1, IFITM3, IFRD1, IGFBP5, IGLL1, IL6ST, IMPACT, INPP1, INPP5K, INTS10, IRF8, ITGA2, ITGAV, JMY, JPH1, JUP, KCNK1, KDELR3, KIF16B, KLF6, LAP3, LAPTM4B, LGALS1, LGALSL, LRATD2, LRP6, LRRC70, LYAR, MAEA, MAML3, MBOAT2, MCPH1, MCTP1, MED31, METTL16, MFHAS1, MGLL, MGST2, MIS12, MKI67, MME, MPDU1, MRC1, MRPS33, MTUS1, MYO1B, NCBP3, NDEL1, NDUFB6, NEFH, NEFL, NEO1, NFIL3, NRIP1, NUDT11, NUDT12, NUP88, ODAD2, OGN, OR3A1, OR3A2, OSBPL1A, PAIP1, PCDHA11, PCGF3, PCM1, PFN2, PHKA1, PIM2, PITPNA, PLAGL1, PLEKHF1, PLEKHG4B, PLTP, PMEPA1, PNPLA4, PPM1L, PPP3CA, PRF1, PRKAR2B, PRUNE2, PSMB6, PTGDR, PTGER2, PTPN13, PTPRM, PXDN, QDPR, QPRT, RAB28, RAB29, RAG1, RAG2, RASSF6, RASSF8, RAVER2, RBFOX2, RCAN3, RHOBTB1, RNF150, RNF167, RNF182, RPL13A, RRAGD, RTL8B, RXYLT1, S100A4, SAV1, SBSPON, SEPTIN11, SESN3, SETD7, SFR1, SIGLEC10, SLC12A6, SLC12A7, SLC30A4, SLC35A4, SLC35F2, SLC7A11, SLC9A7, SPAG7, SPN, SPOCK2, SPON2, SPRY2, SPTLC3, SRD5A1, SRR, SRY, ST3GAL6, STING1, STK3, STOML2, STX8, SYNE2, SYNE3, TANC1, TAPT1, TBC1D19, TBC1D9, TCAF2, TCEAL5, TENT4A, TES, THG1L, THSD7B, TIGD1, TIPARP, TMEM128, TMEM256, TNFSF4, TNS3, TOPORS, TP53INP1, TRMT44, TRPC1, TRPS1, TSR1, TTC19, TUBAL3, TUSC3, TXNDC17, UBAP1, UBAP2, UBE2R2, VAT1L, VCP, VLDLR, VPS37A, WDR41, WSB2, XPNPEP1, ZBED11, ZDHHC2, ZEB2, ZFYVE9, ZNF257, ZNF286A, ZNF287, ZNF418, ZNF518B, ZNF626, ZNF718, ZNF721, ZSWIM6
Column: oncotarget-07-58728-s003.xlsx-ALL-27_VXLD2_vs_Ctrl-Symbol
Caption: full list of the differentially expressed genes associated with each xenograft is provided in **Supplementary Data File2**

Genes (87): ABCA2, ABCB1, ADCYAP1, ANXA1, ARHGAP5, ARHGEF5, ARRDC3, B3GNT5, BEX1, CD69, CDH2, CHI3L2, CNIH3, CP, CTSO, CTSW, DHCR24, DNAAF3, GCSAM, GJA1, GJC1, GNPDA1, GPX7, HSH2D, JUN, JUNB, KIFBP, KLF10, LAMP5, LAYN, LGALS1, LST1, MACC1, MAL, MCTP1, MCTP2, MYLK4, NAPEPLD, NR0B1, OR2L8, PARP8, PCDHA10, PCDHGB4, PDE3A, PLD1, PLEKHA1, PLS3, PSAT1, RGS9, RHOB, RHOBTB3, RNF43, RPS6KA5, SCN3A, SGK1, SHISA2, SHROOM3, SLC24A3, SLC4A8, SLCO4C1, SNX16, SOHLH2, STXBP5L, TASL, TCEA3, TCP11L2, TFPI, TFR2, TIFAB, TKTL1, TMEM156, TRIM23, TXNIP, UCHL1, XPNPEP2, YES1, ZBED8L, ZBTB16, ZNF14, ZNF175, ZNF253, ZNF420, ZNF547, ZNF566, ZNF670, ZNF749, ZSWIM6
Column: oncotarget-07-58728-s003.xlsx-ALL-31_VXLD2_vs_Ctrl-Symbol
Caption: full list of the differentially expressed genes associated with each xenograft is provided in **Supplementary Data File2**

Genes (65): ACKR3, AMOTL1, AOAH, ARHGEF12, BCL6, CAVIN1, CCNJL, CD79A, CDH2, CRTAM, CTHRC1, DDIT3, DMC1, DNTT, DUSP16, DYNAP, GABRB3, GAS2, GDPGP1, HECTD1, KCNK17, KDM5B, KLF3, KLF6, LAPTM5, LGALSL, MAPRE2, MAT2A, MMP2, NATD1, NETO1, NID2, NKX3-1, NLGN4X, P2RY10, PELI1, PLEKHG3, PPM1L, RNF135, SCD5, SH3GL3, SIX6, SLC16A6, SLC30A1, SLC43A1, SNRK, SQOR, STEAP1B, SULT1B1, SV2A, SYK, TBP, TBXAS1, TOB1, TOX2, TUBB6, TXNIP, XG, YPEL5, ZBTB10, ZDHHC15, ZFAND2A, ZNF232, ZNF492, ZNF585B
Column: oncotarget-07-58728-s003.xlsx-ALL-42_VXLD2_vs_Ctrl-Symbol
Caption: full list of the differentially expressed genes associated with each xenograft is provided in **Supplementary Data File2**

Genes (120): ADRB2, AJUBA, AKR1C2, ANTXR2, ANXA1, AREG, ATF3, AVPR1A, BAMBI, BCHE, BCL11A, BHLHE40, BTG2, CD226, CDKN1A, CHAC1, CLDN5, CSRNP1, CST7, CTPS2, CTSB, CXCL2, CXCL3, CXCL8, CYTIP, DDIT3, DENND5A, DNAJB1, DNAJB4, DNAJB9, DOCK1, DUSP10, DUSP4, DYNAP, ECM1, EGR1, EGR2, FAM135B, FAM3B, FGF16, FGF9, FLRT3, FLT3, FOSL2, GABARAPL1, GABRQ, GALR2, GAPT, GATA2, GEM, GPR3, GZMA, H1-1, HBEGF, HSPA1A, HSPA6, ID1, ID2, IL10RA, ITPRIP, JUNB, KLF6, KLHL15, MAFB, MCEMP1, MXD1, MYLIP, NFKBIZ, NLRP6, NPBWR1, NR4A1, NR4A2, NR4A3, NSG1, NUDT7, OR2B6, OSM, PALLD, PELI1, PHLDA1, PLAUR, PLEKHF1, PLK3, PLXDC2, PMAIP1, PTGS2, PTPRN2, PTPRS, RGMB, RGS2, RHOB, RNASE2, RNASE3, RTP5, SAMD9L, SBDS, SGK1, SLC22A4, SLC30A1, SMAD7, SNAI1, SNAI2, SNX33, SOX11, SPRY1, SPRY2, SPRY4, SRGN, ST3GAL6, ST8SIA2, STK33, STX11, TAGAP, TENT5A, TENT5C, TNFAIP3, TNFSF9, TRIB1, VAV2, ZFAND2A
Column: oncotarget-07-58728-s003.xlsx-ALL-44_VXLD2_vs_Ctrl-Symbol
Caption: full list of the differentially expressed genes associated with each xenograft is provided in **Supplementary Data File2**

Genes (1018): AADAT, AASS, ABAT, ABCA2, ABCG2, ABCG4, ABI3, ACAA2, ACSL1, ACSL6, ACTA2, ACTN1, ACVR1, ADAMTS17, ADARB1, ADD2, ADGRA3, ADGRE2, ADGRG1, ADGRL1, ADORA2B, ADPRH, AFAP1, AGAP1, AGMAT, AGPAT3, AHNAK, AHR, AIF1L, AKT3, ALCAM, ALDH1A2, ALDH7A1, ALMS1, AMY2B, ANGPT1, ANKRD6, ANO6, ANTXR1, ANXA3, AOAH, AOX1, AP1S1, APBA2, APBB2, APOBEC3G, APOBEC3H, APP, AQP3, AREG, ARFIP1, ARHGAP21, ARHGAP5, ARL5C, ARMC12, ARMCX1, ARMCX4, ARMH1, ARPP21, ARSG, ASB9, ASNS, ASPDH, ATP6V0E2, ATP9A, AVPI1, AZIN2, B3GALNT2, B3GLCT, B4GALT2, B4GALT5, BACE2, BAG2, BATF, BCL11A, BCL2, BCL2A1, BCL2L1, BCL2L10, BCL6, BEND4, BEX2, BEX3, BEX5, BHLHE40, BIK, BLVRA, BMPR2, BST1, BTBD3, BTLA, C11orf21, C16orf89, C17orf58, C1orf162, C1orf21, C3orf70, C7orf25, CABLES1, CAMK1D, CAMK4, CAMKV, CARD6, CASKIN2, CASP1, CASS4, CAVIN1, CBR1, CCDC106, CCDC171, CCL25, CCL5, CCNA1, CCNJL, CCR1, CCR9, CD109, CD151, CD1A, CD1B, CD1D, CD1E, CD200, CD200R1, CD226, CD244, CD27, CD274, CD4, CD40LG, CD59, CD74, CD79A, CD8B, CD9, CDH24, CDH4, CDHR1, CDK5, CDK5RAP3, CDKL5, CDKN1B, CDYL2, CEACAM1, CEBPE, CEP112, CEP170, CEP19, CEP295NL, CEP41, CERK, CES3, CHD1, CHKA, CHN1, CHN2, CHRDL1, CHRNA3, CHRNA6, CHRNB4, CLDN12, CLEC4D, CLGN, CLIC4, CLIP3, CLMB, CLNK, CNN2, CNN3, CNNM1, COBLL1, COTL1, COXFA4, CPNE7, CPSF4, CPVL, CR2, CREB3L2, CREG1, CRIM1, CRIP2, CRISPLD1, CRTAM, CRTC3, CRYGD, CSMD1, CSRNP1, CSRNP2, CST7, CTDSP2, CTDSPL, CTHRC1, CTIF, CTNNA1, CTPS2, CTSW, CUBN, CUL1, CXADR, CYFIP1, CYP2U1, CYP51A1, CYSTM1, DAB1, DAGLB, DAPK1, DBN1, DCBLD1, DCBLD2, DCLRE1A, DDIT4, DENND11, DENND3, DENND5A, DGKG, DHRS12, DHRS7, DLG4, DMBT1, DMC1, DNAAF3, DNAAF9, DNAH17, DNAJB1, DNAJB9, DNM3, DNTT, DOCK5, DOCK7, DOCK9, DOK2, DPCD, DPF3, DPY19L1, DRP2, DSG2, DSTN, DTD1, DUSP10, DUSP6, DYNC2LI1, E2F2, E2F7, EDA2R, EDEM1, EFHC2, EGR1, EGR2, EGR3, EHD2, ELK3, ELMO1, ELOVL4, EML6, ENG, ENTPD1, EPAS1, EPB41L2, EPB41L4A, EPCAM, EPDR1, EPHA3, EPHA4, ERG, ERMP1, ERO1B, ERVFRD-1, ETNK2, ETS2, ETV5, EVA1C, EXOC6B, F13A1, FA2H, FAAH, FADS3, FAM135A, FAM149A, FAM167A, FAM169A, FAM171A1, FAM171A2, FAM171B, FAM241A, FAM78A, FAM81A, FANCE, FBN1, FBXO10, FBXO43, FER, FEZ1, FGD5, FGL2, FHDC1, FHIT, FHL1, FHL3, FIGNL1, FKBP5, FLNB, FLRT3, FLT1, FNBP1L, FNDC3B, FOSL2, FRMD4B, FRMD6, FSD1, FSTL1, FUCA2, FXN, GAB2, GABARAPL1, GABBR1, GALNT1, GALNT2, GALNT3, GALNT7, GARRE1, GAS2L1, GATA2, GATM, GCNT1, GCSAML, GDPD5, GFI1B, GGCT, GIMAP4, GIMAP6, GIMAP7, GJC1, GLB1L2, GLIPR1, GLT1D1, GNAI1, GNB4, GNGT2, GNMT, GPA33, GPD1L, GPR160, GPR171, GPR183, GPR63, GPR68, GPR84, GPRASP3, GRAMD2A, GRAP2, GRB10, GSN, GSTM2, GSTM4, GSTP1, GTSF1, GXYLT2, GZMA, H1-6, HAL, HCAR1, HCAR3, HDAC7, HDAC9, HDGFL3, HECTD2, HEPN1, HERC5, HERPUD1, HHEX, HILPDA, HIP1, HKDC1, HLA-A, HLA-DOA, HLA-F, HMGN5, HMOX2, HPCAL4, HPGD, HPGDS, HRK, HS3ST3B1, HSH2D, HSPA1A, HSPB1, HSPH1, HVCN1, HYI, HYKK, ID2, IFFO2, IFI30, IFITM2, IFRD1, IFT22, IFT56, IGF2R, IGLL1, IL10RA, IL15RA, IL17RE, IL18R1, IL18RAP, IL1R1, IL2, IL2RA, IL2RB, IL7R, IL9R, INAVA, INKA1, INPP1, INPP5D, INSIG1, INSR, IRAK2, IRF1, IRF8, IRX3, ITGA1, ITGA3, ITGAV, ITGB3, ITGB4, ITGB7, ITM2A, ITSN1, JADE3, JAKMIP1, JAKMIP2, JAM3, JAML, JAZF1, JCAD, JDP2, JPH1, KANSL1L, KCNK1, KCNMA1, KCNQ3, KCNQ5, KCTD15, KCTD3, KDM5B, KDR, KDSR, KIAA1549, KIF1B, KIF7, KIR3DL1, KIR3DL2, KIRREL1, KLF10, KLF11, KLF3, KLF7, KLHL33, KLRB1, KLRG1, KRT2, KRT23, KSR2, LAMTOR4, LAPTM4B, LAT2, LATS2, LGALS12, LGALS9C, LGMN, LIG4, LIMK1, LMLN, LOC728392, LONRF2, LPAR5, LPCAT2, LPIN2, LRATD2, LRFN2, LRIG1, LRP12, LRP3, LRP4, LRP5, LRP6, LRRC1, LRRC2, LRRC28, LRRC8C, LRRN1, LRRN2, LRRN3, LRWD1, LSP1, LTB, LTBP1, LTBP4, LYN, MAGI1, MAGI3, MAL, MAML2, MAN2A1, MANEAL, MAP3K20, MAP3K8, MAP7, MAPRE3, MARCHF3, MARVELD1, MATK, MBOAT2, MCAM, MCRIP2, MCTP1, MCTP2, MDFI, MDFIC, MDM4, MELTF, MEST, METRNL, METTL24, METTL2B, MFAP4, MGARP, MID1, MIOS, MITF, MLC1, MME, MOCS1, MRC1, MRM2, MRPL32, MT1E, MT2A, MTARC1, MTERF1, MTHFD1L, MTMR1, MTSS2, MTURN, MXI1, MYBL1, MYO18A, MYO1C, MYO1E, MYO1F, MYO3A, MZB1, NAP1L2, NAPEPLD, NAT14, NAV1, NBEA, NBPF1, NCALD, NCR3, NCR3LG1, NCS1, NECTIN3, NEDD4, NEFL, NEK10, NEK6, NEO1, NETO1, NEU1, NEXN, NFE2, NFE2L3, NFIA, NFIL3, NIBAN3, NIPAL2, NKAIN4, NKG7, NLRP3, NOD1, NOTCH2, NPAS2, NPTX2, NR4A1, NR4A2, NR4A3, NRP1, NRSN2, NSG1, NSUN5, NTNG2, NTRK1, NUDCD3, NUDT11, NUGGC, NUP62CL, OGFRL1, OGN, OR3A1, OR3A2, OSBPL3, OSM, OVGP1, P2RX1, P2RY8, PAIP2B, PAK6, PALD1, PALLD, PAQR8, PARP8, PARVB, PAX6, PCBD1, PCBP3, PCDHB16, PCDHB8, PCDHB9, PCDHGB1, PCSK5, PCYOX1, PCYT1B, PDE4A, PDE4B, PDE7B, PDE9A, PDIA4, PDSS1, PECR, PELI2, PEX5, PFKFB3, PFKM, PGBD1, PGBD2, PHEX, PHKA1, PHLDA1, PHLDB2, PHTF1, PHYHD1, PI16, PIK3AP1, PIK3C2B, PIK3R6, PILRA, PIM2, PITPNM2, PLAAT4, PLAAT5, PLAUR, PLCG2, PLCH1, PLCL1, PLEC, PLEK, PLEKHA7, PLEKHG1, PLIN2, PLPP1, PLPP3, PMS2, PNPLA4, PNPLA8, PODXL, POGLUT2, POLL, POLR1F, POMZP3, PON2, PON3, PPARG, PPFIBP1, PPM1N, PPP1R1C, PPP1R27, PPP1R3B, PRDM5, PREX1, PRF1, PRG4, PRKCG, PRR5L, PRTFDC1, PSMG3, PSPH, PSTPIP2, PTCD1, PTCRA, PTGDR, PTGER2, PTGER3, PTK7, PTPN3, PTPRD, PTPRF, PTPRG, PTPRM, PYCR1, PYGL, RAB19, RAB24, RAB27A, RAB27B, RAB30, RAB33A, RAB38, RAB3D, RAB44, RABGEF1, RADX, RAG1, RAG2, RALGAPA2, RAP1GAP, RAPGEF2, RAPGEF4, RASEF, RASGEF1B, RASGRP1, RASGRP3, RASGRP4, RASSF4, RAVER2, RCAN1, RFLNB, RFX2, RFX8, RGL1, RGMB, RGS1, RGS18, RGS8, RHBDD2, RHEX, RHOBTB1, RHOBTB2, RIPK2, RNASE2, RNASE3, RND2, RNF122, RNF130, RNF150, RNF152, RNF175, RNF19B, RNF24, RNFT2, RORA, RORB, RORC, RPL39L, RPS6KA6, RUBCNL, RUNX2, RUNX3, RUSC2, RXRA, S100B, S100P, S100Z, SAMD12, SAMHD1, SAMSN1, SATB1, SBSPON, SCAI, SCG2, SCN3A, SCN9A, SCRN1, SDK1, SDK2, SELENON, SEMA6A, SEMA7A, SEPTIN3, SERINC2, SERP2, SERPINE2, SERPINF1, SERTAD2, SESN3, SFXN3, SGSH, SH3BP5, SH3GL3, SH3RF1, SHTN1, SIGLEC6, SIPA1L2, SIRPB1, SIRPG, SKI, SLC12A7, SLC14A1, SLC14A2, SLC16A3, SLC16A6, SLC18A2, SLC23A1, SLC24A3, SLC25A30, SLC27A2, SLC27A3, SLC2A3, SLC30A4, SLC39A11, SLC40A1, SLC43A1, SLC43A2, SLC4A11, SLC4A2, SLC66A2, SLC8A1, SLCO2A1, SLCO4C1, SLFN11, SLFN13, SLIT1, SMAD1, SMAD3, SMAD6, SMARCA2, SMARCD3, SMCO4, SMIM5, SMO, SNTB1, SP140, SP4, SPAG1, SPARC, SPATA12, SPECC1, SPINK2, SPIRE1, SPNS3, SPON1, SPTLC3, SRGN, SRI, SSBP2, SSTR3, ST6GAL2, ST6GALNAC1, ST7, ST8SIA1, STAP1, STAP2, STARD3NL, STARD4, STK32B, STOM, STX1A, STX3, STXBP1, STYXL1, SUCNR1, SUSD3, SVBP, SYCP2L, SYK, SYNE2, SYNGAP1, SYNGR1, SYT1, TAL1, TANC1, TANC2, TBC1D8B, TBC1D9, TBL2, TC2N, TCEAL3, TCEAL4, TCEAL9, TCF4, TCF7L2, TCP11L2, TDRD9, TDRKH, TENM1, TENT5A, TENT5C, TES, TESC, TEX30, TEX9, TFAP2C, TFCP2L1, TFDP2, TFRC, TGFA, THBS4, TIAM1, TIAM2, TIMP1, TIMP2, TIMP3, TJP2, TKTL1, TLE1, TLR9, TM6SF1, TMBIM1, TMEM106B, TMEM116, TMEM117, TMEM120A, TMEM140, TMEM17, TMEM200A, TMEM216, TMEM38B, TMEM60, TMEM64, TMEM71, TMIGD2, TMOD2, TMSB15A, TNFAIP3, TNFRSF1B, TNFRSF21, TNFRSF9, TNFSF10, TNFSF13B, TNFSF14, TNIK, TNRC6C, TOB1, TOX2, TPO, TPPP, TPST1, TRAF1, TRIB2, TRIM16, TRIM41, TRIP6, TRO, TSHR, TSPAN13, TSPAN2, TSPAN32, TSPAN6, TTC39B, TTC7A, TTC7B, TTYH3, TUBA4A, TUSC3, TYW1B, UBE2D4, UBE2F, UBXN10, UGT3A2, UGT8, UMODL1, UNC13B, UPP1, URGCP, USP46, USP53, UST, UTS2, VLDLR, VNN2, VPREB1, VSIG10, WASF3, WDR41, WIPI1, WNT3, WT1, WWC3, XCL2, XYLT1, YES1, ZBED8L, ZBTB16, ZBTB20, ZBTB38, ZBTB8A, ZEB2, ZFAND2A, ZFP3, ZFP37, ZFP69B, ZFPM2, ZMAT1, ZNF135, ZNF233, ZNF251, ZNF273, ZNF415, ZNF439, ZNF442, ZNF462, ZNF555, ZNF57, ZNF594, ZNF620, ZNF625, ZNF683, ZNF69, ZNF704, ZNF763, ZNF774, ZNF793, ZNF844, ZNF862, ZSCAN21, ZSCAN25, ZSWIM6, ZYX
Column: oncotarget-07-58728-s003.xlsx-ALL-46_VXLD2_vs_Ctrl-Symbol
Caption: full list of the differentially expressed genes associated with each xenograft is provided in **Supplementary Data File2**

Genes (176): ABCA2, ADGRA3, AHNAK, AHR, AKR1C2, ANXA1, AOAH, APOBEC3H, AREG, ARHGAP5, ARHGEF5, ARRDC3, AVPR1A, B3GNT5, B4GALT5, BCL11A, BCL6, BEX1, BHLHE40, CAVIN1, CCNJL, CCR9, CD226, CD69, CD79A, CDH2, CDH4, CDKL5, CHN1, CLGN, CNN2, CNN3, CR2, CREB3L2, CRTAM, CSRNP1, CST7, CTHRC1, CTNNA1, CTPS2, CTSW, DDIT3, DENND5A, DMBT1, DMC1, DNAAF3, DNAJB1, DNAJB9, DNTT, DPY19L1, DSG2, DUSP10, DUSP6, DYNAP, EGR1, EGR2, FAM78A, FLRT3, FNBP1L, FOSL2, FSTL1, FXN, GABARAPL1, GALNT1, GALNT3, GAS2, GATA2, GATM, GJC1, GZMA, H1-1, H1-6, HDGFL3, HSH2D, HSPA1A, HSPH1, ID2, IFRD1, IGLL1, IL10RA, INPP1, IRF8, ITGAV, JPH1, JUNB, KCNK1, KDM5B, KLF10, KLF3, KLF6, LAPTM4B, LGALS1, LGALSL, LRATD2, LRP6, MAL, MBOAT2, MCTP1, MCTP2, MME, MRC1, NAPEPLD, NEFL, NEO1, NETO1, NFIL3, NR4A1, NR4A2, NR4A3, NSG1, NUDT11, OGN, OR3A1, OR3A2, OSM, PALLD, PARP8, PELI1, PHKA1, PHLDA1, PIM2, PLAUR, PLEKHF1, PNPLA4, PPM1L, PRF1, PTGDR, PTGER2, PTPRM, RAG1, RAG2, RAVER2, RGMB, RHOB, RHOBTB1, RNASE2, RNASE3, RNF150, SBSPON, SCN3A, SESN3, SGK1, SH3GL3, SLC12A7, SLC16A6, SLC24A3, SLC30A1, SLC30A4, SLC43A1, SLCO4C1, SPRY2, SPTLC3, SRGN, ST3GAL6, SYK, SYNE2, TANC1, TBC1D9, TCP11L2, TENT5A, TENT5C, TES, TKTL1, TNFAIP3, TOB1, TOX2, TUSC3, TXNIP, VLDLR, WDR41, YES1, ZBED8L, ZBTB16, ZEB2, ZFAND2A, ZSWIM6
Column: oncotarget-07-58728-s003.xlsx-Common_Genes-Genes
Caption: full list of the differentially expressed genes associated with each xenograft is provided in **Supplementary Data File2**

Paper: PMC5312271
